Gene lists read by software from the paper's tables and supplementary files (Rummagene). Names were converted to human gene symbols, whatever the organism studied; row order is not kept.

Genes (6): ATP5PF, F10, F2, F3, F5, F8
Column: viruses-11-00915.nxml--Ferret; viruses-11-00915.nxml--Unnamed_1
Caption: F8 nasal wash, with the remaining samples not yielding a result with either probe (**Table 4**)  A/Laos PB2 627 single nucleotide polymorphism (SNP) analysis following infection of ferretsFerret bF1F2F3F4F5F6F8F10

Paper: PMC6832663
